Paper: PMC4297717
Gene lists read by software from the paper's tables and supplementary files (Rummagene). Names were converted to human gene symbols, whatever the organism studied; row order is not kept.

Column: v1.xml-Table_1-Unnamed_0
Genes (6): CD200 CD200R1 CSF1R CX3CL1 CX3CR1 IL34
